Paper: PMC11542436
Gene lists read by software from the paper's tables and supplementary files (Rummagene). Names were converted to human gene symbols, whatever the organism studied; row order is not kept.

Column: 12877_2024_5530_MOESM1_ESM.docx-1-Unnamed_0
Genes (8): C6, C4A, C3, C2, C5, C12orf57, C9, C7
